Source: Rummagene, which extracts columns of genes from supplementary tables. Genes are given as human symbols even where the study used another organism, and not in the table's order.

Genes (5): AKT1, ERBB2, ESR1, PIK3CA, PTEN
Column: 41598_2025_Article_95834.nxml-Table_2-Gene

Genes (36): APC, ATM, AXIN2, BARD1, BMPR1A, BRCA1, BRCA2, BRIP1, CDH1, CDK4, CDKN2A, CHEK2, EPCAM, FANCC, MLH1, MSH2, MSH3, MSH6, MUTYH, NBN, NF1, NTHL1, PALB2, PMS2, POLD1, POLE, PTEN, RAD50, RAD51C, RAD51D, RECQL, SMAD4, STK11, TP53, VHL, XRCC2
Column: 41598_2025_95834_MOESM1_ESM.pdf-0-Gene

Genes (12): ATM, BARD1, BRCA1, BRCA2, CDH1, CHEK2, NF1, PALB2, PTEN, RAD51C, RAD51D, TP53
Column: 41598_2025_95834_MOESM1_ESM.pdf-2-Unnamed_0

Genes (8): BARD1, CDH1, CHEK2, NF1, PTEN, RAD51C, RAD51D, TP53
Column: 41598_2025_95834_MOESM1_ESM.pdf-4-ATM

Genes (15): ARID1A, ARID1B, CARD11, CREBBP, FLT4, FOXA1, KMT2A, KMT2C, MAP3K1, NOTCH3, PTEN, SPEN, TP53, USP9X, ZFHX3
Column: 41598_2025_95834_MOESM1_ESM.pdf-8-Gene1

Genes (13): CARD11, CREBBP, EP300, FAT1, FLT4, FOXA1, GATA3, KMT2A, KMT2C, NOTCH3, PTEN, TP53, ZFHX3
Column: 41598_2025_95834_MOESM1_ESM.pdf-8-Gene2

Genes (20): APC, BARD1, BRIP1, CDH1, CDKN2A, CHEK2, MLH1, MSH2, MSH6, MUTYH, NBN, NF1, NTHL1, PALB2, PMS2, PTEN, RAD50, RAD51D, TP53, XRCC2
Column: 41598_2025_95834_MOESM1_ESM.pdf-15-ATM

Genes (23): APC, ATM, BARD1, BRCA1, BRCA2, BRIP1, CDH1, CDKN2A, CHEK2, MLH1, MSH2, MSH6, MUTYH, NBN, NF1, NTHL1, PALB2, PMS2, PTEN, RAD50, RAD51D, TP53, XRCC2
Column: 41598_2025_95834_MOESM2_ESM.xlsx-S_Data_2-Unnamed_2

Genes (33): APC, ATM, AXIN2, BARD1, BMPR1A, BRCA1, BRCA2, BRIP1, CDH1, CDK4, CDKN2A, CHEK2, FANCC, FANCL, MLH1, MSH2, MSH3, MSH6, MUTYH, NBN, NF1, NTHL1, PALB2, PMS2, POLE, RAD50, RAD51D, RECQL, SMAD4, STK11, TP53, VHL, XRCC2
Column: 41598_2025_95834_MOESM2_ESM.xlsx-S_Data_3-Unnamed_3

Genes (260): A1CF, ABL1, ABRAXAS1, ACSM2B, ACSS1, ACVR1B, ADAMTS12, AKT1, AKT2, AKT3, ALK, AMER1, APC, APOE, ARHGAP35, ARID1A, ARID1B, ARID2, ASXL1, ASXL2, ATM, ATR, ATRX, BAP1, BARD1, BCL6, BCOR, BEND7, BLM, BMP5, BMPR2, BRAF, BRCA2, BRINP1, BRINP3, BRIP1, C6, C8A, CARD11, CASP8, CBFB, CD276, CDC73, CDH1, CDH10, CDK12, CDKN1A, CDKN1B, CDKN2A, CDKN2B, CELF2, CHD4, CHEK1, CIC, CIITA, CLOCK, CNTN6, CNTNAP5, COG1, COL11A1, CREBBP, CSMD3, CTCF, CTLA4, CTNND2, CUL3, CUL4A, DAXX, DDR2, DDX3X, DNMT3A, DOCK3, DPYD, DSC3, EGFR, EHBP1, ELF3, EMSY, EP300, EPHA2, ERBB2, ERBB3, ERI2, ESR1, EZH2, F10, FAM120A, FAM135B, FANCD2, FANCG, FANCI, FANCL, FAT1, FBXW7, FGFR3, FGL1, FLT4, FOXA1, FRMPD1, FYN, GALNT17, GARIN6, GATA2, GATA3, GLI3, GPR158, GPS2, GRID2, HCN1, HCRTR1, HDAC9, HLA-A, HLA-B, HNF1A, IRS4, JAK1, JAK2, JAK3, KDM5C, KDM6A, KDR, KEL, KMT2A, KMT2B, KMT2C, KMT2D, KNSTRN, LATS1, LATS2, LCA5, LIPC, LRP8, LRRC18, LRRC31, LRRC7, MALRD1, MAP2K4, MAP3K1, MAP3K4, MAPK1, MAPK8, MED12, MEN1, MET, METTL21A, MGA, MLH1, MPL, MROH7, MSH2, MSH3, MSH6, MTOR, MUTYH, MYBL2, NBN, NCOR1, NF1, NOL4, NOTCH1, NOTCH2, NOTCH3, NPY, NRXN1, NTAN1, NUP93, OBSCN, OR10G8, OR13H1, OR2L2, OR2M3, OR2T33, OR4A15, OR4C6, OR5D18, OR8H2, PABPC4L, PALB2, PARP1, PARP4, PDCD1, PDCD1LG2, PDE1A, PDIA3, PIK3C2B, PIK3CA, PIK3CG, PIK3R1, PIK3R2, PIM1, PMS2, POT1, PPFIA2, PRDM1, PTCH1, PTEN, PTPRT, PXDNL, RAD50, RAD51, RAD54L, RAF1, RARA, RASA1, RASA2, RB1, RBM10, RECQL4, REG3A, RNF43, RPA4, RPL22, RUNDC3B, RUNX1, SDHA, SETBP1, SETD2, SF3B1, SIM1, SLCO1B3, SLX4, SMAD2, SMAD4, SMARCA4, SMC1A, SOX9, SPEN, SPG11, SPRR4, STAG2, STAT1, STK11, TAP1, TBX3, TDRD15, TERT, TET2, THBS1, TMC3, TMEM132D, TP53, TP63, TPP2, TSC1, TSC2, TTC3, U2AF1, USP28, USP9X, VHL, VRK2, VWA3A, VWDE, WT1, YES1, ZFHX3, ZHX2, ZNF267, ZNF536, ZRSR2
Column: 41598_2025_95834_MOESM2_ESM.xlsx-S_Data_4-Unnamed_1

Genes (231): ABCB1, ABL2, ACVR1B, ACVR2A, ADAMTS12, ADAMTS2, AKT1, AKT2, AKT3, ALK, AMER1, APC, ARAF, ARID1B, ARID2, ARID5B, ASXL1, ATM, ATRX, AURKA, AURKC, AXIN1, AXIN2, AXL, BAP1, BCL2, BCL2L12, BCL6, BCOR, BRAF, CARD11, CBFB, CBL, CCND1, CCND2, CCND3, CCNE1, CD274, CD276, CDH1, CDH10, CDK4, CDK6, CDKN2A, CDKN2B, CHD4, CREBBP, CSMD3, CTCF, CTLA4, CTNND2, CUL4A, CYLD, CYP2C9, DDR1, DDR2, DDX3X, DICER1, DOCK3, DPYD, EGFR, EIF1AX, EMSY, EP300, EPCAM, ERAP1, ERAP2, ERBB2, ERBB3, ERBB4, ERCC2, ERRFI1, ESR1, ETV6, EZH2, FAM135B, FANCA, FANCE, FANCF, FANCM, FAT1, FBXW7, FGF19, FGF23, FGF3, FGF4, FGF9, FGFR1, FGFR2, FGFR3, FGFR4, FLT3, FLT4, FOXA1, FUBP1, FYN, GATA2, GLI3, GNAS, HDAC2, HDAC9, HLA-A, HLA-B, HNF1A, IDH2, IGF1R, IKBKB, IL7R, INPP4B, JAK2, KDM5C, KIT, KLF5, KMT2A, KMT2C, KMT2D, KRAS, LARP4B, LATS1, LATS2, MAGOH, MAP2K1, MAP2K4, MAP2K7, MAP3K1, MAP3K4, MAPK1, MAPK8, MAX, MCL1, MDM2, MDM4, MECOM, MEF2B, MEN1, MET, MITF, MLH1, MPL, MRE11, MSH3, MTAP, MTOR, MYC, MYCL, MYCN, MYD88, NCOR1, NF1, NF2, NFE2L2, NOTCH1, NOTCH4, NTRK1, NTRK3, PARP2, PARP3, PARP4, PBRM1, PCBP1, PDCD1LG2, PDGFRB, PIK3C2B, PIK3CA, PIK3CB, PIK3R1, PIK3R2, PIM1, PLCG1, PMS2, POT1, PPP2R1A, PPP2R2A, PRDM1, PRDM9, PRKACA, PTCH1, PTEN, PTPRT, PXDNL, RAC1, RAF1, RARA, RASA1, RB1, RBM10, RECQL4, RET, RHEB, RICTOR, RIT1, RNASEH2B, ROS1, RPS6KB1, RPTOR, RUNX1, SDHA, SETD2, SF3B1, SLX4, SMAD4, SMARCA4, SMARCB1, SMO, SOX9, SPOP, SRC, STAT3, STAT6, STK11, SUFU, TAP2, TCF7L2, TERT, TET2, TGFBR2, TOP1, TPMT, TPP2, TSC1, TSC2, U2AF1, USP8, WT1, XPO1, YAP1, YES1, ZFHX3, ZMYM3, ZNF217, ZNF429
Column: 41598_2025_95834_MOESM2_ESM.xlsx-S_Data_5-Unnamed_1

Genes (8): AKT1, BRCA2, ERBB2, ESR1, FANCL, PIK3CA, PTEN, TP53
Column: 41598_2025_95834_MOESM2_ESM.xlsx-S_Data_6-Unnamed_1

Paper: PMC11968900
